Paper: PMC5938166
Source: Rummagene, which extracts columns of genes from supplementary tables. Genes are given as human symbols even where the study used another organism, and not in the table's order.

Column: nihms903243.nxml--Gene_Symbol
Caption: identified in SZ subjects, representing 872 unique differentially-expressed genes (DEGs) (see Tables 2 and **3**)  Top differentially-expressed genes in PV cells with > 40% decrease (q<0.05) in expression in schizophrenia subjects relative to unaffected comparison subjectsANAPC13TOLLIPNDUFA13PITPNBEFTUD2FEZ1*WDR41RAC1*NBR1RIOK1PPT1*ACTR3RGS4*UQCRC1ATP6V1G1RTN4*TRIM37DNAJC15EIF5ESRRGAPBB1IPSRPRBNTMFAM174ASLC4A1APCLCN4FAT1*SUSD1IDH3BGRIP1*PPP3CB*RAB11ANACARHOQMRPL33RAD21NDUFS2NR1D2
Genes (38): EIF5, RAB11A, NBR1, RAD21, NDUFA13, WDR41, NACA, RHOQ, UQCRC1, NR1D2, MRPL33, IDH3B, PPP3CB, SRPRB, TOLLIP, NTM, ATP6V1G1, FEZ1, RAC1, APBB1IP, ESRRG, EFTUD2, PPT1, RGS4, TRIM37, CLCN4, NDUFS2, SLC4A1AP, RIOK1, ANAPC13, GRIP1, SUSD1, FAT1, DNAJC15, FAM174A, RTN4, PITPNB, ACTR3
